Paper: PMC3636692
Source: Rummagene, which extracts columns of genes from supplementary tables. Genes are given as human symbols even where the study used another organism, and not in the table's order.

Column: 10.1369_0022155412467635.nxml--Genes_Upregulated_in_Tip_Cells
Caption: ligands Netrins, “roundabout” (ROBO) with their ligands Slits, and EPH and their ligands Ephrins (**Table 1**)  Molecular Regulators of Tip Cell Behavior and DifferentiationVEGFR2VEGFR3NRP1PDGFBDLL4ANGPT2APLNUNC5BPLXND1EFNB2MMP14CXCR4
Genes (12): ANGPT2 APLN CXCR4 DLL4 EFNB2 FLT4 KDR MMP14 NRP1 PDGFB PLXND1 UNC5B
